Gene lists read by software from the paper's tables and supplementary files (Rummagene). Names were converted to human gene symbols, whatever the organism studied; row order is not kept.

Genes (8): CCL2 CXCL16 IL6 MMP13 PDLIM7 SLC10A6 SLC39A14 TNF
Column: pone.0097503.s004.docx-0-Gene_symbol
Caption: **Table S1**  Sequences of specific primers used for qRT-PCR. (DOCX)  Click here for additional data file

Paper: PMC4023977
